Source: Rummagene, which extracts columns of genes from supplementary tables. Genes are given as human symbols even where the study used another organism, and not in the table's order.

Genes (67): HLA-DQB1 HSPB7 PKD1 XPC RPH3A RSPH6A SPEN HLA-B MYH6 MTSS1 FHOD3 CLCNKA MYO1C VEGFA DEFB136 PTK2 NOS3 DERL3 B3GNT7 FLNC TTN ILF3 BEND3 PROB1 HLA-DQA2 NKX2-5 MAPT PXN RRAS2 MLF1 HLF SH2B3 PLN ZNF638 SURF6 AKR1A1 MECOM SPATS2L CCDC141 SESTD1 SMARCB1 RNF207 MITF ATXN2 CDKN1A ZNF592 HAND2 DMAC2 EPHB1 RBM20 LLPH HECTD4 FNDC3B NEDD4L FAAP20 SP3 DNAJC18 ACTN2 CSRP3 GJA1 SSPN AGO2 RPL22 LMF1 BAG3 GDF5 PRKCA
Column: 41467_2020_15823_MOESM10_ESM.xlsx-Loci_v71b_vs_v68-Nearest_Gene; 41467_2020_15823_MOESM7_ESM.xlsx-Supplementary_Data_File_1-Nearest_Gene
Caption: Supplementary Dataset 6

Genes (55): SSPN MUTYH ERICH4 SH2B3 CCDC17 ICMT SLC43A2 E2F8 FDFT1 TLCD2 NMB UQCC1 CEBPE NUB1 PXN MTRES1 KANSL1 SKI TNFSF10 MTSS1 MLF1 B3GNT7 PTPN11 METRN SPATS2L CCDC136 SMARCA4 BEND3 PROB1 SHOC2 ALPK3 EXOSC5 NKX2-5 EPHB1 LMF1 HLF PRKCA PLN GJA1 DMPK ACTN2 MMP11 SURF2 SPON1 MYH6 TBC1D24 RSPH9 ERCC2 ALDH2 LLPH SPATA24 SLC6A6 GRK5 FHOD3 CDKN1A
Column: 41467_2020_15823_MOESM7_ESM.xlsx-Supplementary_Data_File_1-TWAS_Gene
Caption: Supplementary Dataset 3

Genes (11): TMEM43 CSRP3 TTN ALPK3 BAG3 PLN GATA4 PLEKHM2 PTPN11 NKX2-5 FLNC
Column: 41467_2020_15823_MOESM7_ESM.xlsx-Supplementary_Data_File_1-Cardiac_Disease_Gene
Caption: Supplementary Dataset 3

Paper: PMC7206184
